Gene lists read by software from the paper's tables and supplementary files (Rummagene). Names were converted to human gene symbols, whatever the organism studied; row order is not kept.

Genes (50): PEX13, NTF4, PDGFRB, NPHS2, NLRP3, OTC, PEX7, OTOA, NOTCH1, PALB2, PEX12, PEX14, PAPSS2, PDHA1, PDE10A, OPN1SW, PCCA, NR2F1, PRKN, NR3C2, PCDH15, NNT, PAH, PCLO, NPHS1, PDE6C, OCRL, NPHP4, PAX3, NOG, PAX6, NTRK1, PDYN, PDGFRA, NOTCH3, NOD2, PEX26, OTOF, NSD1, OPA1, OAT, NPR2, NPC1, PANK2, PAX8, OPTN, NSUN2, PDE4D, PCNT, PEPD
Column: 41598_2019_49212_MOESM2_ESM.xls-Table_S6-Unnamed_13
Caption: Supplemental Table S4-S12

Genes (50): PLD1, PHKA1, POLK, POLG, PI4KA, PROC, PLCE1, POMT2, PMP22, PMM2, PPT1, PRKAG2, POMK, PLP1, PLA2G6, PRF1, PPARG, POLH, PHF6, PIEZO2, PIK3CA, PIK3R1, PODXL, POLR3B, POLE, PMS2, PHKA2, PHKG2, PKHD1, PRKRA, PKD2, PNKP, PRKCG, POLN, PHEX, PNPLA6, PRNP, PLOD1, PKP2, PLA2G5, PIGQ, POMT1, PGM1, PINK1, PNPLA2, POMGNT1, PRICKLE1, POLR1C, PGAP3, PLA2G4A
Column: 41598_2019_49212_MOESM2_ESM.xls-Table_S6-Unnamed_14
Caption: Supplemental Table S4-S12

Genes (49): PSEN1, RECQL4, RAB7A, RDH12, RUNX2, RAPSN, RSPH4A, RAB3GAP2, PTCH1, PRPS1, REEP1, PRX, RAX, RET, RP1L1, RBM8A, RSPH1, RP1, RNF213, RTEL1, PRPH2, RARS1, PTS, PROKR2, PROS1, PTH1R, RB1, RHO, RNASEH2A, ROBO2, RUNX1, RBSN, PYGL, RYR2, PTPN11, RPS26, PRRT2, PYGM, PRODH, RS1, RARS2, PTEN, RAG1, RRM2B, SACS, RELN, RYR1, RNF216, RTTN
Column: 41598_2019_49212_MOESM2_ESM.xls-Table_S6-Unnamed_15
Caption: Supplemental Table S4-S12

Genes (50): SGSH, SCO2, SCN1B, SLC26A4, SERPINC1, SCNN1B, SIX1, SLC11A2, SFTPC, SLC25A1, SLC14A1, SLC22A5, SGCE, SEMA4A, SERPINA7, SKIL, SEC23B, SH3BP2, SETX, SLC17A5, SGCA, SLC22A12, SCN2A, SLC25A13, SDHAF1, SIAE, SCN8A, SCN5A, SHANK3, SDHC, SCN4A, SLC25A20, SLC26A2, SLC19A2, SLC12A1, SERPINF2, SH3TC2, SELENON, SLC26A3, SLC12A3, SECISBP2, SCNN1G, SHH, SIPA1L3, SETBP1, SIX3, SLC17A9, SCNN1A, SAR1B, SCN1A
Column: 41598_2019_49212_MOESM2_ESM.xls-Table_S6-Unnamed_16
Caption: Supplemental Table S4-S12

Genes (50): SLC29A3, SMO, SPG11, SMAD9, SLC34A2, SOX10, SMARCAL1, SOD1, SMC1A, SPTBN2, SNTA1, SPATA18, SP110, SOS1, SMARCA4, SLC34A1, SPTA1, SOX17, SLC6A5, SLC6A19, SLC2A2, SLC52A3, SLC35A2, SLURP1, SLC40A1, SLC27A4, SLC35G1, SMPD1, SLC35A1, SLC46A1, SLC2A1, SPRED1, SPECC1L, SLC39A5, SLC7A14, SPEG, SMAD3, SLC2A10, SLC4A11, SLC26A5, SLC5A5, SPAST, SLC7A7, SPG21, SLC4A1, SMAD4, SNX10, SLC52A2, SLC30A2, SLC3A1
Column: 41598_2019_49212_MOESM2_ESM.xls-Table_S6-Unnamed_17
Caption: Supplemental Table S4-S12

Genes (49): THRB, TGFBI, STAT3, TAF4B, STAT1, TBXA2R, TMEM126A, TFAP2A, STAT5B, STRC, TCOF1, ST3GAL3, SUFU, TMEM70, STXBP1, SUMF1, SPTLC1, STX11, TMEM67, TG, SRY, TMC1, STRA6, TGM6, TGFBR2, TMEM127, STT3A, TERT, STIM1, TBXAS1, SRP72, TF, STK11, STXBP2, TMEM43, STIL, TBX19, TH, TK2, SZT2, STAMBP, TCTN2, SYNE1, TCF4, TCAP, SYNE2, TGM1, TGFB1, TMIE
Column: 41598_2019_49212_MOESM2_ESM.xls-Table_S6-Unnamed_18
Caption: Supplemental Table S4-S12

Genes (50): VANGL1, TTR, TTLL5, TSC1, UBQLN2, TSPAN12, UBE3A, VCL, UROS, TYK2, TNNI3, TTN, UGT1A8, TRPS1, TNFRSF4, TTC7A, TMPRSS3, TYR, USH1G, USH1C, TNFRSF11A, TNNT2, TRIM32, UBR4, USH2A, UROD, TRPV4, USP28, TSHB, VCP, TNFRSF1A, TRIOBP, TTBK1, TOR1A, TMPRSS6, TSC2, TULP1, UMOD, TSEN2, TPM3, TPM1, TPI1, TNFRSF13B, TP53, VANGL2, TYRP1, TP63, TNFRSF11B, TREX1, TTI2
Column: 41598_2019_49212_MOESM2_ESM.xls-Table_S6-Unnamed_19
Caption: Supplemental Table S4-S12

Genes (26): WDR19, VRK1, VHL, WNT1, WT1, ZNF582, VLDLR, XDH, WDR62, WRN, ZFPM2, WWOX, YARS2, ZNF408, CCN6, ZMPSTE24, VDR, ZEB2, VPS13B, WFS1, VPS53, ZAP70, WDR35, WRAP53, DYNC2I2, WNK4
Column: 41598_2019_49212_MOESM2_ESM.xls-Table_S6-Unnamed_20
Caption: Supplemental Table S4-S12

Genes (50): AGA, ACADM, ACADVL, ACTG1, ACVR2B, COQ8B, ABCA4, ADAMTS18, ADSL, ACTC1, AIMP1, ACAD9, AGL, ABL1, ACKR1, ABCF3, ACTN2, ADA, ABCG8, AASS, AHI1, ACADSB, A4GALT, ADGRG1, ABCC8, ACE, ADK, ACOX1, ADAR, ABCB6, A2ML1, AGPS, AAAS, ABCC2, ABCD1, ACADS, ABCA12, COQ8A, ACVR1, ABCB11, ADGRV1, ADAMTSL2, ACVRL1, AFG3L2, AGXT, ABCA1, ACTG2, ACTN1, AGK, ADNP
Column: 41598_2019_49212_MOESM2_ESM.xls-Table_S8-Unnamed_0
Caption: Supplemental Table S4-S12

Genes (50): ARHGAP26, ALG12, ALMS1, APCDD1, AIRE, AR, ALDOB, ANO10, ALOXE3, ALK, ALDH4A1, AKAP9, ARG1, ANO5, ALDH3A2, ALDOA, ALG8, ANK3, ALB, ANLN, ALPL, ARX, AKT2, ALS2, ALDH7A1, ALX3, APC, ARID1B, ARL6, ARMC5, ANTXR2, AIP, APOA1, AKR1C2, ANK2, AP2S1, AP4M1, APOC2, AMPD3, ARSB, ALG14, APOA4, AMN, ALG6, ALDH18A1, COA8, ALAS2, ARSA, APP, ANG
Column: 41598_2019_49212_MOESM2_ESM.xls-Table_S8-Table_S8_Genetic_alterations_of_adenoid_cystic_carcinoma
Caption: Supplemental Table S4-S12

Genes (49): ASPA, BRAF, BCKDHA, BMPR2, ASL, BAG3, BSND, B3GLCT, BEST1, C8B, ATP6V0A2, BTK, BCS1L, ATR, BCO1, BRIP1, ASXL1, BHLHA9, BBS2, BLVRA, BIVM-ERCC5, BAP1, ATL1, ATRX, CA4, ATP7B, ATP6V0A4, ATM, LRMDA, ATL3, BMP15, ATP8B1, BRCA2, BCKDHB, BRCA1, CPLANE1, BIN1, ASPM, ATP8A2, ATP1A2, BUB1B, C5, B9D1, BSCL2, BTD, ATP2A1, BCL10, ATP1A3, ATP2A2
Column: 41598_2019_49212_MOESM2_ESM.xls-Table_S8-Unnamed_2
Caption: Supplemental Table S4-S12

Genes (50): CHMP2B, CEP290, CANT1, CDK5RAP2, CASR, CCBE1, CDH23, CFI, CHN1, CEP83, CD79A, CENPE, CERKL, CHST14, CEP152, CACNA1A, CDK12, CEP41, CCM2, CASQ2, CHD7, CHMP4B, CARD11, CAPN3, CHRND, ADA2, CHST6, CHAT, CAPN5, CIC, CDH1, CCDC88C, CFL2, CACNA1H, CC2D2A, CCDC50, CHRNE, CFH, CBS, CBL, CDH15, CDKL5, CIB2, CFTR, CACNB2, CAPN1, CACNA1S, CHM, CDT1, CAMK2G
Column: 41598_2019_49212_MOESM2_ESM.xls-Table_S8-Unnamed_3
Caption: Supplemental Table S4-S12

Genes (50): CTNNB1, CLCN5, CLN5, CTSC, CPT2, CSTA, COL1A1, COQ2, CRYGC, CTSA, CPOX, CISD2, COL7A1, CPT1A, COL6A1, COL5A1, CTSK, COL2A1, COG8, CTNS, COL3A1, CLCN1, COL27A1, CRYBA4, COL6A3, COL4A2, CSF2RB, COMP, CPA6, CRYAA, CRYBB3, COL6A2, CKAP2L, COL4A4, CLN3, CTRC, CNGA1, COLQ, CTC1, CSRP3, CLDN16, CLCN7, COL4A3, CLPP, COL1A2, CUBN, COL4A1, COL4A5, COL10A1, CREBBP
Column: 41598_2019_49212_MOESM2_ESM.xls-Table_S8-Unnamed_4
Caption: Supplemental Table S4-S12

Genes (50): DPM1, DYNC1H1, DNMT1, DYM, CYP27A1, D2HGDH, DYSF, DSC2, WHRN, DHODH, DTNA, DNAH11, DHCR7, CYBB, DOCK8, DNAH5, PJVK, EARS2, CYP7B1, DLL3, DPAGT1, DCX, DBH, DNAAF2, DYNC2H1, DOK7, DBT, CYP24A1, CYB5R3, DCTN1, DNAAF3, DSP, DNM1, DNM2, DCAF8, DNAI2, CYP27B1, DDX11, DARS2, DMD, CYP11B1, DAG1, DSG2, DNAAF5, DCDC2, DES, DARS1, DDR2, DNMT3B, CYP19A1
Column: 41598_2019_49212_MOESM2_ESM.xls-Table_S8-Unnamed_5
Caption: Supplemental Table S4-S12

Genes (50): EP300, FASTKD2, F12, HYCC1, ETFA, EDN3, F10, EDAR, EXT2, EFEMP2, FA2H, EPB42, F11, EPAS1, EPCAM, FANCD2, EFNB1, ERCC6, F5, F9, EFHC1, F13A1, FAM111A, EYS, ESCO2, ESRRB, ESR1, ELAC2, ECHS1, EDA, F2, FANCE, FANCA, EGFR, FAM111B, ECT2L, EYA1, FANCC, EYA4, ERCC2, ERBB2, FBN1, ELN, ENPP1, ERCC3, FAM20A, EIF2B3, F8, EIF2B2, EVC
Column: 41598_2019_49212_MOESM2_ESM.xls-Table_S8-Unnamed_6
Caption: Supplemental Table S4-S12

Genes (49): FXN, GCK, FOLR1, GDAP1, FKRP, FIG4, FLVCR2, GALC, GALE, FLNA, FLNC, GHR, FBP1, FGF5, FBH1, GDNF, GDI1, FLNB, FOXL2, GAA, FLG, FKTN, FH, GATA1, GALT, FERMT1, FBXO7, G6PC3, GFM1, G6PD, FGA, FSHR, FOXP3, FGFR1, FECH, FGFR2, FOXP2, FUS, FGFR3, FZD4, GBA1, FGF10, FSHB, GALNS, FZD6, FLVCR1, FMO3, FRMD7, FLCN
Column: 41598_2019_49212_MOESM2_ESM.xls-Table_S8-Unnamed_7
Caption: Supplemental Table S4-S12

Genes (50): GJB4, GJB2, GLB1, HGSNAT, HNF4A, GYPA, HBA1, GLI2, GYS2, GJB3, HEXB, HCCS, HADHA, HEPACAM, GLDC, GNE, GLA, HACE1, GP9, HOXC13, HBG1, GRN, HOXA1, HOGA1, GLRB, HBG2, GPSM2, HBD, HFE, GNAO1, GJB1, HMBS, HESX1, GRIN2B, GNAS, HMGCL, GNPTAB, HEXA, HNF1A, HADH, GLRA1, GLUD1, GIPC3, GRHPR, GRIA3, GNRHR, HBA2, GMPPA, HBB, GPIHBP1
Column: 41598_2019_49212_MOESM2_ESM.xls-Table_S8-Unnamed_8
Caption: Supplemental Table S4-S12

Genes (50): HPS1, IMPDH1, JAGN1, ITM2B, ITGB4, HPSE2, IGHMBP2, HSPG2, KCND3, HSPA9, INPP5E, IDUA, ITGA8, ISCU, ITGB2, INS, IFT140, IFT122, HSD3B2, IL7R, IRF6, IDS, IL2RG, IL12RB1, INVS, IL36RN, JAK2, KANK2, CRPPA, IARS2, IFT172, JAG1, ITGB3, HSD17B4, JAK3, ILK, HTRA1, IFIH1, HSD17B3, HUWE1, HSD17B10, BPNT2, IDH2, IHH, INSR, IL17RD, HPGD, INPPL1, KBTBD13, IL1RAPL1
Column: 41598_2019_49212_MOESM2_ESM.xls-Table_S8-Unnamed_9
Caption: Supplemental Table S4-S12

Genes (50): LHFPL5, LAMA4, LAMP2, KIF1A, KCNQ1, KCNJ2, KRT2, LARGE1, KRT14, LAMB2, LARS1, LAMA2, KRT13, LEMD3, LITAF, KIF5C, LIPC, KCNH2, KCNV2, L1CAM, KCNQ4, KCNJ11, LDB3, LAMC3, KIF21A, KIFBP, LOXHD1, KDM5C, KRT6A, LMX1B, LMNA, LCT, LBR, LIG4, KMT2C, KCNE2, KMT2D, LEF1, KRT5, KRT12, KIF11, KISS1, KIF7, KLHL3, LAMC2, KCNE3, LDLR, KCNE1, KITLG, KMT2A
Column: 41598_2019_49212_MOESM2_ESM.xls-Table_S8-Unnamed_10
Caption: Supplemental Table S4-S12

Genes (49): MAP2K1, MCOLN1, MGAT2, MPDU1, MED12, LRRK2, MAN2B1, LTBP3, MCC, MAT1A, MC3R, MBTPS2, MFAP5, MAOA, MCM9, MOCS2, MMAB, MAK, MCCC2, MPO, MEN1, MOCS1, MAN1B1, MEFV, LRP2, MAMLD1, MASP1, MID1, MCPH1, MED17, MLH1, LRP5, MMP13, MMACHC, MPV17, MANBA, LPIN1, MERTK, MC2R, LPL, MECP2, MMP2, MFN2, MKS1, MCCC1, MPL, LRP4, LYST, MAB21L2
Column: 41598_2019_49212_MOESM2_ESM.xls-Table_S8-Unnamed_11
Caption: Supplemental Table S4-S12

Genes (50): MYO1A, MYOC, NAGA, MYLK, NDUFS8, MYH8, MSRB3, MVK, MYO5B, MYL3, MUTYH, MYH2, NDP, MSH2, NDUFS1, NAGLU, NBN, MTRR, MTHFR, MYH7, MYC, MTFMT, NDUFS6, NEXN, MRE11, NCF2, NEB, MYH14, MPZ, MTM1, MYH3, NEBL, MMUT, NF2, NDUFA1, MYO3A, MYBPC1, MYO7A, NDUFA12, NDUFAF3, MYLK2, MYBPC3, MYH6, MYL2, MTSS2, MSH6, MYO15A, MYPN, MYH9, MYOT
Column: 41598_2019_49212_MOESM2_ESM.xls-Table_S8-Unnamed_12
Caption: Supplemental Table S4-S12

Genes (50): OPN1MW, NOP10, NOTCH1, NHLRC1, NOD2, NHEJ1, NUP93, NRXN2, OPHN1, OAT, PAFAH1B1, OTC, ORC6, NIPBL, PAX6, NT5E, NTRK1, NPHP1, NR3C1, PACS1, NR0B1, PC, OCRL, OBSL1, PAX9, NPC2, NSD1, PRKN, OTOF, NOTCH3, PARK7, NIPA1, NOG, PBRM1, NPHS1, OPA1, OTOG, NR3C2, NOBOX, NPHP3, PALB2, NTF4, PAPSS2, OSMR, NME8, NPC1, PAH, PAK3, NFKB2, ORC1
Column: 41598_2019_49212_MOESM2_ESM.xls-Table_S8-Unnamed_13
Caption: Supplemental Table S4-S12

Genes (50): PCNT, PER3, PHKA2, PNKP, PLOD2, PLP1, PCCA, PODXL, PGK1, PLOD3, PEX26, PKHD1, PHYKPL, PI4KA, PEX7, PCDHB1, PDHA1, PNPLA6, PLEC, PKLR, PCLO, PDK3, PDE8B, PLA2G6, PHGDH, PCCB, PIEZO2, PIEZO1, PKD2, PDGFRA, PHEX, POGLUT1, PHF6, PCDH15, PMM2, PLCE1, PGM3, PDYN, POLE, PEX10, PCDH19, PMS2, PLG, PKP2, PNPLA2, PNPT1, PEPD, PEX1, PDE4D, PER2
Column: 41598_2019_49212_MOESM2_ESM.xls-Table_S8-Unnamed_14
Caption: Supplemental Table S4-S12

Genes (50): PRPH, POU3F4, PRPS1, PRRT2, POT1, PYGM, PTDSS1, POLH, PRDM16, PTCH1, POMT1, PYGL, POU4F3, POLR3A, PTPN3, PPARG, PYCR1, POLK, PRPH2, PSEN1, RAD51D, POMT2, PRNP, PRSS56, POLG2, PROKR2, RAB27A, PTPN11, PROK2, POR, PTH, PRKCG, PTEN, PRKAG2, POU1F1, POMGNT1, PRF1, RAB3GAP1, PROM1, PRKD1, PRX, RAB18, PPT1, PPP2R5D, POLG, PSEN2, PSTPIP1, NECTIN4, PPOX, PRICKLE1
Column: 41598_2019_49212_MOESM2_ESM.xls-Table_S8-Unnamed_15
Caption: Supplemental Table S4-S12

Genes (50): RFT1, RPS24, RHD, RAI1, RLBP1, RDH12, RBCK1, RDH5, RET, RAF1, SACS, RPS26, RB1, RTTN, RNF125, SAR1B, RNF216, RRM2B, SCN5A, RAG1, SCN9A, SASH1, SCN1B, RNASEH2A, ROR2, RPE65, SAMHD1, RARS2, RYR2, SCN1A, RUNX1, RPL5, RBM20, RHAG, RECQL4, RAX2, RYR1, ROBO2, RIT1, ROBO3, RS1, RNF213, RAPSN, SCUBE3, RELN, SCO2, RDH11, RPS6KA3, SCN2A, RUNX2
Column: 41598_2019_49212_MOESM2_ESM.xls-Table_S8-Unnamed_16
Caption: Supplemental Table S4-S12

Genes (50): SH2B3, SLC19A2, SECISBP2, SLC22A5, SERPING1, SLC12A6, SEMA4A, SETX, SLC26A5, SLC12A3, SLC25A32, SEPTIN9, SLC26A3, SLC2A10, SGSH, SLC25A20, SLC16A2, SF3B3, SLC27A4, SHANK3, SH2D1A, SEPSECS, SLC22A12, SGCA, SDHD, SLC1A1, SLC25A22, SERPINA3, SEMA3A, SDHB, SERPINF2, SLC2A9, SFTPC, SLC11A2, SIX3, SEPTIN12, SLC25A1, SEC23B, SHOC2, SLC20A2, SLC26A2, SERPINC1, SERPINA7, SH3BP2, SLC26A8, SLC2A1, SLC17A5, SETD2, SLC26A4, SH3TC2
Column: 41598_2019_49212_MOESM2_ESM.xls-Table_S8-Unnamed_17
Caption: Supplemental Table S4-S12

Genes (50): SLC34A3, SPATA16, SPG7, SOD1, SPRY4, SLC7A9, SPG11, SPINK5, SLC4A4, SPINK1, SMARCAL1, SMPD1, STAMBP, SLC7A7, SLC52A2, SMS, SQSTM1, SLC3A1, SPATA7, SMOC1, SLC9A6, SLC39A13, SLC6A5, STAT3, SMAD9, SLC39A4, SRD5A3, SLC4A1, SLC34A1, SLC40A1, STIL, ST8SIA6, SPTA1, SPTBN2, SMO, SLC34A2, SMPX, SMC1A, ST7, ST3GAL5, SMAD3, SPTLC2, SMARCA2, SNTA1, STK11, SOS1, STAT1, STIM1, SMAD4, SLC52A3
Column: 41598_2019_49212_MOESM2_ESM.xls-Table_S8-Unnamed_18
Caption: Supplemental Table S4-S12

Genes (49): TNFRSF11A, TCTN1, TNNI2, SUMF1, TMEM231, THOC6, TJP2, TGFB1, TPM2, TREX1, TMC6, TREM2, TPM3, TRDN, TNC, TNNI3, TAT, SUFU, TNNT2, TGFBI, TMEM67, TMC1, TNFRSF13B, TP63, TP53, TENM4, TG, TRHR, TMEM43, TBXAS1, TRAF3, TMIE, TCF4, TGM1, TBC1D4, TGFB2, TFR2, THAP1, THRB, TNFRSF14, TCTN2, TAC3, TMEM216, TPM1, TMPRSS3, TBX6, TDP1, TGM5, SYNE1
Column: 41598_2019_49212_MOESM2_ESM.xls-Table_S8-Unnamed_19
Caption: Supplemental Table S4-S12

Genes (50): UBE3A, VPS53, TSHB, VANGL2, WDR19, TYRP1, TSHZ2, VSX2, VPS35, TSHR, UBIAD1, WAS, VPS13B, WRN, TTN, WNT7A, TRMU, UMPS, TSC2, USH1C, VCP, USP48, UROD, VCL, WWOX, TRPV4, TRPS1, USH2A, TRPC6, UROS, VSX1, WDR36, VANGL1, WT1, WDR35, TTR, CCN6, TRIOBP, TUBGCP6, WFS1, WDR62, WNT10B, UMOD, VWF, VRK1, USP28, VLDLR, TYR, TSC1, VDR
Column: 41598_2019_49212_MOESM2_ESM.xls-Table_S8-Unnamed_20
Caption: Supplemental Table S4-S12

Genes (10): ZSWIM6, XPNPEP3, ZFYVE26, ZFPM2, ZDHHC9, ZMYND10, XRCC4, YARS2, ZNF407, ZMPSTE24
Column: 41598_2019_49212_MOESM2_ESM.xls-Table_S8-Unnamed_21
Caption: Supplemental Table S4-S12

Genes (72): ACAT1, ASL, TNC, HMGCS2, CD36, HSD17B10, ACVRL1, AXIN2, DBT, COL5A1, ALDH3A2, HDC, KITLG, EGF, PDGFB, GDF5, GHR, NRAS, FTCD, HADHB, FZD4, MVK, EDAR, PC, VWF, PYCR1, CASP8, IL12RB1, ACVR1, DHDDS, TGFBR1, IKBKG, IFNGR1, PITX2, CBL, MITF, EP300, PAK3, MYL2, IFIH1, MAP2K2, ISG15, LAMC1, MCCC1, MYLK, FLT4, WNT7A, MAP2K1, C9, TRAF3, ALDH7A1, FZD6, CYLD, KIT, LAMA3, ARG1, FN1, GLUD1, AMH, PKLR, C8B, ITGB6, BMPR1A, DLAT, HAL, FGF3, TNFRSF14, IL10RB, EDNRB, FADD, OXCT1, WNT10A
Column: 41598_2019_49212_MOESM2_ESM.xls-Table_S10-Unnamed_3
Caption: Supplemental Table S4-S12

Genes (42): ALAS2, GUSB, PDGFRA, IGF2R, PIK3CA, DAG1, RELN, ERBB2, COL6A3, CACNB2, CAV3, MFSD8, CTNS, LAMC2, ITGA2B, ACTC1, AP3B1, LAMC3, ITGB4, SLC11A2, ATP6V0A4, ITGA8, BLVRA, COX10, MAN2B1, SLC17A5, ITGA7, MYLK2, CACNA1F, NAGLU, MMAB, HYAL1, ILK, HPSE2, FLNA, UGT1A8, CACNA1C, PDGFRB, CACNA1S, IGF1R, ACTN1, SGSH
Column: 41598_2019_49212_MOESM2_ESM.xls-Table_S10-Unnamed_4
Caption: Supplemental Table S4-S12

Genes (17): DBT, PYCR1, ALDH7A1, PC, PKLR, ARG1, MAP2K1, ALDH3A2, MCCC1, HSD17B10, FZD4, ASL, WNT7A, FZD6, GLUD1, EP300, KITLG
Column: 41598_2019_49212_MOESM2_ESM.xls-Table_S10-Unnamed_5
Caption: Supplemental Table S4-S12

Genes (23): SLC11A2, ITGA8, DAG1, CACNA1S, ACTC1, CACNB2, COL6A3, SLC17A5, LAMC2, CTNS, MYLK2, ATP6V0A4, LAMC3, ITGB4, ERBB2, PDGFRA, SGSH, MAN2B1, RELN, FLNA, ACTN1, NAGLU, ILK
Column: 41598_2019_49212_MOESM2_ESM.xls-Table_S10-Unnamed_6
Caption: Supplemental Table S4-S12

Paper: PMC6733860 (part 2 of 2)
